Paper: PMC10585000
Gene lists read by software from the paper's tables and supplementary files (Rummagene). Names were converted to human gene symbols, whatever the organism studied; row order is not kept.

Column: 41537_2023_404_MOESM1_ESM.docx-1-Gene
Caption: and imputation of this genetic data have been described elsewhere21 and summarised in the **Supplementary Note**  Supplementary Note
Genes (7): HLA-A, HLA-B, HLA-C, HLA-DPB1, HLA-DQA1, HLA-DQB1, HLA-DRB1
